Paper: PMC12800578
Source: Rummagene, which extracts columns of genes from supplementary tables. Genes are given as human symbols even where the study used another organism, and not in the table's order.

Column: HUMU-2026-5280021-s005.xlsx-Sheet1-Unnamed_1
Genes (568): CASP8AP2, S100A8, BDKRB2, ZNF385A, PCGF2, INHBA, INS, NONO, MIF, LRRK2, RNF41, FHIT, TGFB1, CX3CL1, NGF, KITLG, GPX1, GCLM, CHEK2, TNFRSF10A, BIK, BCL2L1, SIAH2, RTL10, BCL2A1, MAPK8, FASTK, PSMD10, BDNF, TRAF2, KDM1A, TRIB3, BCL2L2, MKNK2, TMBIM6, ITGAM, DNAJC10, DAP, FNIP2, TIMP3, CXCL12, NBN, YWHAH, MOAP1, CYP1B1, FBXW7, NOS3, MYBBP1A, ING2, ITPRIP, NOG, OPA1, SFRP2, EDA2R, BID, BAG6, BRCA1, PARK7, SRPX, PTGIS, STK24, IFI6, RET, CYLD, MFF, IL1B, TGFB2, PTPRC, PPARD, RNF186, ARL6IP5, EP300, PPP1CA, BLOC1S2, SFPQ, ZMYND11, DAP3, BMF, CAAP1, PDK1, SCN2A, TNFRSF1A, NFE2L2, RIPK3, CD3E, RAF1, RPS6KB1, NLE1, CTH, AGT, SMAD3, BAX, YWHAQ, HMOX1, PTPMT1, HDAC1, PERP, PRKDC, HSPA1B, BCL3, DIDO1, CREB3, CSNK2A2, STRADB, FGA, NKX3-1, PDK2, WNT4, PHIP, TFDP2, GPER1, CIB1, ABL1, MELK, UBB, DIABLO, NCK2, CD38, TOPORS, PDPK1, HRAS, CDIP1, TRADD, CD27, GABARAP, RPS27L, STK11, BCAP31, UACA, CUL4A, TLR4, PHLDA3, FAS, PRELID1, TMEM109, DDX47, TICAM1, SST, PTEN, LTBR, IFI27L1, ERN2, MUC1, ERBB3, SLC35F6, SSTR3, HSPB1, RACK1, PARP1, NFATC4, IL1A, TNF, ANXA6, STK3, PAWR, SGPP1, CX3CR1, RPL11, PPP3R1, CHCHD10, SELENOK, TP53BP2, ENO1, SORT1, FGF10, FBH1, ZC3HC1, ITGA6, PLSCR3, TRAF1, BCL2L11, MAP3K5, PRKN, SELENOS, DNAJA1, CUL2, CTSC, CUL5, EYA1, POU4F2, GGCT, SIRT1, KRT18, MAEL, HIPK2, COA8, IL6R, FGG, STX4, S100A9, DEDD2, HINT1, MSX1, ACKR3, AEN, TAF9B, BCL10, IL19, DAPK3, DEPTOR, GDNF, ERCC6, UBE4B, TMEM117, BTK, P2RX4, FADD, WDR35, TM2D1, EYA3, TNFSF10, PRDX2, INCA1, HIF1A, SERPINE1, MSH2, PML, TMC8, KRT8, LGALS12, TNFRSF10B, DBH, UMOD, DCC, TRAF7, FGB, TNFSF12, CRIP1, UNC5B, TERT, PIDD1, IL20RA, CRH, RPS3, CCK, MCL1, UBQLN1, FYN, WWOX, CASP8, ATF3, TNFRSF1B, NHERF1, RPS7, BMPR1B, MAZ, MLLT11, SNAI1, VDAC2, CASP5, PPM1F, RNF183, YAP1, YWHAE, PYCARD, NACC2, NOL3, GZMB, UBE2K, CASP9, CASP1, STK25, GSTP1, FAIM, ATP2A1, IL33, PARP2, MAGEA3, PPP1R15A, TICAM2, TRIM39, RIPK1, PDIA3, FZD9, CD70, SH3RF1, NUPR1, TGFBR1, DDIAS, PDCD6, PRODH, ATF4, BMP4, MMP9, SCG2, IL7, ING5, TP63, SGPL1, CASP2, GHITM, FEM1B, RBCK1, URI1, PMAIP1, DPF2, RPL26, NGFR, DAPK1, LGALS3, PDX1, USP28, PEA15, RHOT1, CAV1, HIP1R, IFI27L2, ITPR1, SERINC3, ICAM1, GNAI2, SHISA5, PTPN2, ATM, NOC2L, DDIT4, CDKN1A, JAK2, QARS1, IL2, YWHAB, TNFRSF12A, MADD, CDKN2D, RNF34, MPV17L, GNAI3, DDIT3, CREB3L1, TPT1, CFLAR, YWHAG, AGTR2, BAD, ERO1A, BCL2L12, CCAR2, DAB2IP, SNW1, TIMM50, RB1CC1, CD28, HIC1, GATA4, MARCHF7, BRCA2, BNIP3L, GSK3B, PAK5, ITGAV, XBP1, EPO, YBX3, HRK, ATP2A3, DAPK2, GRINA, CEBPB, TCF7L2, STK4, PTPN1, PSEN1, DDX5, CLU, IGF1, IFI16, DDX3X, HNRNPK, SOD2, FIS1, IFI27, FASLG, CASP4, FGFR3, CASP10, BAK1, ADORA1, MAPK7, ARMC10, LY96, IVNS1ABP, TRIAP1, SIVA1, PRKRA, NDUFA13, FSTL1, CASP12, GSDME, CSNK2A1, ELL3, RELA, COL2A1, PTH, PDCD5, INHBB, GATA1, ARRB2, BCLAF1, SNAI2, TXNDC12, BMP5, PAK2, NDUFS3, CTTN, DYRK2, NCK1, CRADD, TRIM32, NOX1, E2F1, ACVR1B, STYXL1, EYA2, MLH1, THBS1, SOD1, IFNB1, PLAGL2, TP53, DELE1, TAF9, TRAP1, TMEM14A, RHOT2, ACVR1, FAM162A, TLR3, AR, POLB, CTNNA1, PF4, JUN, ARHGEF2, ZNF622, NMT1, RB1, PPIA, CUL1, ERP29, SFRP1, HYAL2, HTRA2, IFNG, CD5, IL4, CD44, PSME3, SEPTIN4, GSK3A, CIDEB, TP73, BAG3, HYOU1, SYVN1, TNFRSF10C, SKIL, TYROBP, BECN1, USP47, IKBKE, LCK, SFN, TNFAIP3, DEDD, TNFRSF25, DAPL1, SLC25A5, CSF2, MAP2K5, HMGB2, PPP3CC, P2RX7, TPD52L1, BOK, PINK1, DAXX, FAF1, NME5, SGMS1, AKT1, HTT, TMEM161A, GFRAL, CUL3, BCL2L10, PIAS4, ZDHHC3, RFFL, MNT, AIFM1, SENP1, FIGNL1, CASP3, PLEKHF1, ACAA2, ZSWIM2, VNN1, HIP1, RRP8, PPIF, AATF, HERPUD1, PPP1R13B, SCRT2, SHH, YWHAZ, SP100, PDCD10, FXN, PIH1D1, MAPK8IP2, GSKIP, BIRC6, EYA4, BNIP3, PTTG1IP, IL12A, HSPA1A, BCL2, TMEM102, ZNF385B, TFDP1, HIPK1, E2F2, CD24, ATP5IF1, FAIM2, SRC, TFPT, MUL1, EIF2AK3, BBC3, APPL1, PPP2R1B, HGF, BRSK2, MAPK8IP1, ASAH2, BAG5, DNM1L, BCL2L14, NANOS3, PLAUR, CD14, P4HB, MDM2, PRKCA, NR4A2, CHAC1, ITM2C, ERN1, RTKN2, EPHA2, PIK3R1, G0S2, ZNF205, APAF1, CD74, FGFR1, AVP, POU4F1, PELI3, PRKCD, TMBIM1, MAPK9, JMY, SIAH1, MSH6

Column: HUMU-2026-5280021-s005.xlsx-Sheet1-Unnamed_2
Genes (51): CASP4, CASP1, BAX, CYCS, GSDMB, SCAF11, IL1A, CHMP2A, NLRP7, GZMB, TIRAP, NOD1, CASP8, CASP6, GSDME, CHMP7, NLRC4, IRF1, GPX4, CHMP6, AIM2, CASP5, IL1B, PRKACA, NLRP2, GSDMD, PLCG1, ELANE, NLRP3, CASP9, PYCARD, HMGB1, CHMP2B, NLRP1, IL18, CASP3, NLRP6, GSDMC, CHMP4C, IRF2, TNF, CHMP4B, TP53, CHMP4A, GSDMA, BAK1, TP63, PJVK, CHMP3, NOD2, IL6

Column: HUMU-2026-5280021-s005.xlsx-Sheet1-Unnamed_3
Genes (87): FTMT, FADS2, FTL, TP53, ATG5, CD44, ACACA, MAP1LC3C, NCOA4, MT1G, NFS1, SLC39A14, SLC39A8, SQLE, PCBP1, FANCD2, TF, ACSL6, ABCC1, CS, PTGS2, CISD1, AKR1C1, BACH1, ACO1, ALOX5, GCLM, DPP4, PHKG2, CYBB, GSS, EMC2, ACSL4, ZEB1, RPL8, PCBP2, LPCAT3, GCLC, ATG7, HSPB1, SAT2, CHAC1, GLS2, PGD, OTUB1, CP, GPX4, CBS, FTH1, MAP1LC3B, CRYAB, AKR1C2, ACSF2, ATP5MC3, AKR1C3, FDFT1, VDAC3, VDAC2, ALOX15, PROM2, NOX1, ALOX12, HMOX1, SLC40A1, SLC7A11, STEAP3, SAT1, ACSL3, NFE2L2, SLC11A2, HMGCR, SLC3A2, NQO1, CARS1, AIFM2, PEBP1, KEAP1, GOT1, HSBP1, PRNP, SLC1A5, G6PD, ACSL5, TFRC, ACSL1, IREB2, MAP1LC3A

Column: HUMU-2026-5280021-s005.xlsx-Sheet1-Unnamed_4
Genes (365): HTRA2, UBA5, POLDIP2, SPTLC1, TRIM65, ATP6V1A, KEAP1, BAD, TEX264, ATG7, GSK3A, RALB, HMGB1, MEFV, GFAP, BCL2L11, ZC3H12A, RB1CC1, ABL2, STUB1, TBC1D14, PRKAG1, EEF1A2, RRAGB, GPSM1, ACER2, DAPK3, PRKN, ERCC4, LAMP1, MET, IL4, PJVK, PIP4K2B, PRKAA2, IL10, WDR81, SMCR8, ATP6V1H, TICAM1, FTL, LAMTOR3, NCOA4, HGF, MFSD8, RNF5, DHRSX, PLK3, CISD2, FOXK2, VPS26A, ATP6V0D2, BOK, PIM2, PIK3C3, RIPK2, SNX32, ATP6V0E2, DAPK1, ATG101, OPTN, MTCL2, ATP13A2, WDFY3, PINK1, KDM4A, PTPN22, WIPI2, NPRL2, SLC38A9, DAPL1, LAMP3, PIP4K2C, MTDH, SNX5, RNF41, PHB2, FBXW7, LAMTOR1, KAT8, RRAGA, CTSA, DDRGK1, ABL1, MAP1LC3B, PRKACA, RETREG1, STBD1, ATM, TRIM68, HERC1, ATP6V1G1, SCFD1, ATG5, USP33, TRIML1, GAPDH, SYNPO2, HSPA8, TRIM38, TRIML2, ATF6, ITPR1, MTCL1, FYCO1, VPS35, SUPT5H, TBC1D25, WDR24, CAMKK2, PRKAG3, NPC1, ATP6V0C, MTM1, ELAPOR1, GATA4, MT3, SMG1, TPCN1, IRGM, PRKAG2, FOXO1, MTCL3, HSPB8, SVIP, LZTS1, UBQLN2, CLU, ATP6V1B2, TRIM34, LRRK2, NEDD4, DEPP1, HSP90AA1, PLEKHF1, BNIP3, WASHC1, EIF4G2, LAMTOR2, UCHL1, UFL1, KDR, USP36, FOXK1, DDIT3, ROCK1, BNIP3L, PAFAH1B2, TRIM5, DRAM2, PARK7, RAB39B, SQSTM1, EXOC4, MTMR3, TRIM8, TP53, SESN1, RNF152, SNX6, KIF25, KLHL22, DNM1L, SH3BP4, VPS13C, PIK3CA, BCL2, ATP6V1C2, ADRA1A, AMBRA1, KLHL3, PRKAB1, TMEM59, ULK1, MAPK3, SESN3, IKBKG, MTMR4, RAB3GAP1, UBQLN4, GOLGA2, PRKAA1, NUPR1, ZMPSTE24, SEC22B, CLN3, HTR2B, IFNG, USP13, UFM1, TRIM21, HAX1, GPR137, EXOC7, NOD2, MAPK15, CASP1, HSPB1, MAP3K7, TP53INP1, ATP6V1E2, ATP6V0B, MLST8, TLK2, DEPDC5, NOD1, EEF1A1, MTMR9, RAB8A, STAT3, FBXO7, RUFY4, ERN1, TSC1, SIRT2, CAPNS1, USP10, PRKAB2, UFC1, LAMTOR4, RETREG3, ATG14, GBA1, RAB7A, ATP6V0A2, ATP6V1D, ATP6V0D1, FBXL2, TIGAR, USP30, CHMP4A, MCL1, DRAM1, MFN2, SNCA, VPS13D, TMEM150A, MTMR8, SNRNP70, GPR137B, VDAC1, PRKD1, CSNK2A2, AKT1, WDR6, TMEM150C, DCN, ATP6V0E1, UBQLN1, FEZ1, RUBCN, ADRB2, C9orf72, TMEM150B, PIK3R2, PSAP, RMC1, EP300, CAPN1, PLK2, PYCARD, WDR41, TRIM6, BAG3, FOXO3, ATP6V1C1, SCOC, TRIM14, SREBF2, HMOX1, EXOC1, ATP6V1B1, GNAI3, ATG2A, LEP, PIP4K2A, QSOX1, LARP1, HUWE1, RPTOR, BECN1, LAMP2, KAT5, AUP1, PIK3C2A, SREBF1, TBK1, HTT, FTH1, OSBPL7, IL10RA, RRAGD, RAB3GAP2, MAP1LC3A, TAB2, UVRAG, LEPR, WAC, FZD5, ATP6V1E1, TAB3, SPTLC2, TSC2, FEZ2, ATG2B, MAPT, STING1, ATP6V1G2, ATP6V0A1, MAPK8, HIF1A, PHF23, SH3GLB1, VPS26B, DAP, TREM2, MTOR, TRIM22, TRIM13, BMF, LGALS8, CTTN, TSPO, IFI16, TPCN2, STK11, FLCN, CLEC16A, NRBP2, MID2, TP53INP2, LRSAM1, DAPK2, CDK5, CDC37, EIF2AK4, RASIP1, ZKSCAN3, TRIM27, CPTP, CDK5R1, TMEM39B, SESN2, EXOC8, RRAGC, ATG13, RHEB, ORMDL3, CHMP4B, MAP1LC3C, EPM2A, PIK3CB, LACRT, TFEB, TRIB3, NLRP6, CASP3, LAMTOR5, SIRT1, TMEM39A, EIF4G1, GSK3B, HDAC6, TOMM7, CALCOCO2

Column: HUMU-2026-5280021-s005.xlsx-Sheet1-Unnamed_5
Genes (94): CAMK2B, BCL2, STAT6, BIRC3, TNFAIP3, CHMP2B, IFNGR1, CHMP6, IL33, IL1A, CHMP2A, TLR3, SHARPIN, CHMP4C, IFNG, RIPK1, TNF, IFNAR2, PPID, CHMP7, CHMP1A, STAT4, HSP90AA1, DNM1L, CYLD, TLR4, PARP1, SMPD1, CAPN1, TNFSF10, PYCARD, PLA2G4A, TRAF5, TYK2, IL1B, CFLAR, VDAC2, FTL, RNF31, TRPM7, CYBB, VDAC1, TNFRSF1A, CASP8, RBCK1, IFNGR2, ZBP1, CHMP5, TICAM1, GLUD1, IFNAR1, BAX, STAT1, EIF2AK2, TNFRSF10B, TRAF2, STAT5B, CAPN2, VDAC3, JAK2, FASLG, PGAM5, HMGB1, MLKL, CHMP4B, PPIA, STAT2, JAK3, AIFM1, FAS, STAT5A, CASP1, BID, GLUD2, RIPK3, SPATA2, FTH1, ALOX15, CHMP4A, IFNB1, TNFRSF10A, NLRP3, XIAP, IRF9, TRADD, FAF1, BIRC2, SQSTM1, VPS4A, JAK1, USP21, FADD, STAT3, MAPK8

Column: HUMU-2026-5280021-s005.xlsx-Sheet1-Unnamed_6
Genes (10): DLD, GLS, PDHA1, FDX1, CDKN2A, PDHB, DLAT, LIAS, LIPT1, MTF1

Column: HUMU-2026-5280021-s005.xlsx-Sheet1-Unnamed_7
Genes (6): ADPRS, OGG1, HSPA1A, AIFM1, RNF146, MIF

Column: HUMU-2026-5280021-s005.xlsx-Sheet1-Unnamed_8
Genes (12): CTNNA1, CDC42, MYH14, CYBB, UVRAG, RHOA, ATG7, RUBCN, RNF146, ATG5, CDH1, BECN1

Column: HUMU-2026-5280021-s005.xlsx-Sheet1-Unnamed_9
Genes (7): MMP1, CAMP, MIA, PADI4, MPO, SLC8A1, ELANE

Column: HUMU-2026-5280021-s005.xlsx-Sheet1-Unnamed_10
Genes (219): SNX4, MCOLN1, SPHK2, M6PR, LAPTM5, AP4M1, ACP2, CD63, PTGDR, MT3, HYAL1, ATP10B, RAC2, AP1S1, CTSV, CLN3, VPS33B, BTK, AP1S2, CTSH, IL13RA2, IGF2R, CD84, SYTL4, CBL, ASAH1, SGSH, FES, PLA2G15, CTSL, KXD1, NAPSA, ATP6AP1, AP4S1, KIF1B, AP1S3, CTSD, IDUA, SUMF1, ATP6V0C, GM2A, IDS, TSLIG3A, FERRY3, BLOC1S1, VAMP8, CTNS, CTSA, MAP1LC3A, HGS, ATP6V1H, ARF1, GBA1, AP4E1, HSPA8, MILR1, GAB2, ARSA, AP1B1, NAGLU, UNC13D, GGA2, LYN, NAGPA, AP3S2, NPC1, GLB1, LAMP1, NEU1, STXBP2, SQSTM1, PIK3CG, PIP4K2A, VAMP7, LAMTOR1, CLTCL1, GLA, NAGA, CTSG, RAB34, FER, CLTB, MAP6, GNPTAB, SNX16, SLC11A2, CLNK, PSAP, CPLX2, ENTPD4, ATP6V0B, ADGRE2, CTSZ, CTSO, PLEKHM2, AP4B1, HPS6, CHGA, RUBCNL, KIT, SLC11A1, DNASE2, FGR, NDEL1, IL13, LRRK2, CTSE, VPS4A, NR4A3, PIK3CD, STXBP1, ACP5, ARSG, CLTC, ATP13A2, AP1G1, ABCB9, CD300A, LAT2, HGSNAT, FTH1, GGA1, TPP1, TMEM106B, LAMP3, PSAPL1, PLA2G3, DEF8, AP3M1, SORT1, PLEKHM1, AP3B1, HMOX1, PDPK1, CD164, GAA, CTSS, MANBA, HEXA, VPS33A, AP1M2, MYH9, ATP6V0D1, SNAP23, GCC2, MAN2B1, PIK3C3, CTSF, RAB7A, FTL, CTSW, FLCN, LGALS9, ARL8B, NPC2, GALC, SCARB2, CTSK, MRGPRX2, LGMN, CLN5, LAMP2, GUSB, S100A13, BORCS6, DNASE2B, CTSB, BORCS5, FOXF1, RAB3A, SNAPIN, ARSB, CLTA, GALNS, AP1M1, AP3M2, GGA3, SMPD1, TCIRG1, PIP4P1, ABCA2, GNPTG, AP3B2, HDAC6, BLK, SYK, ATP6V0A4, NCOA4, CLU, IL4R, HEXB, ATP6V0A1, GNS, SPAG9, NEDD4, PPT1, PIP4K2B, GATA2, LIPA, AGA, CD68, TFEB, FUCA1, PTGDS, SORL1, ATP6V0D2, LAPTM4A, LAT, ZFYVE16, AP3D1, CTSC, ATP6V0A2, LAPTM4B, IL4, AP3S1, SLC17A5, MFSD8, BLOC1S2, PPT2

Column: HUMU-2026-5280021-s005.xlsx-Sheet1-Unnamed_11
Genes (6): CA9, IKBKB, IKBKG, NFKB1, CHUK, RELA

Column: HUMU-2026-5280021-s005.xlsx-Sheet1-Unnamed_13
Genes (16): PRDX1, RPN1, GYS1, MYH9, NCKAP1, NUBPL, TLN1, ACTB, NDUFS1, SLC3A2, OXSM, SLC7A11, LRPPRC, NDUFA11, FLNA, FLNB

Column: HUMU-2026-5280021-s005.xlsx-Sheet2-AATF
Genes (1221): IFNGR2, CTNNA1, SCOC, BCLAF1, PRKAA1, BLOC1S1, PRKAG1, NPC2, LAT, PLAGL2, KAT5, TNFRSF12A, IKBKB, ATP6V0C, P4HB, SCFD1, TNFRSF1B, UFL1, NDUFS1, RPS3, NANOS3, DAPK1, RHOT1, SIVA1, STYXL1, GNS, SPTLC2, NOD1, CBS, TREM2, ACER2, DPF2, RRAGD, WDR81, POU4F1, SUMF1, EXOC4, SELENOS, XIAP, UMOD, MILR1, KIT, SIAH1, PIK3CA, HIC1, STAT4, GNAI2, HSPA1B, BRCA1, BORCS5, PDK2, ACTB, HGF, BCAP31, INCA1, DDIAS, CAPN1, STAT5B, ARMC10, CLU, HSPB8, VPS26A, IRF9, FLNB, PLA2G15, FOXO1, RAC2, TRIML1, VPS13D, SLC35F6, MAPK9, ACKR3, PRDX1, SOD2, GM2A, GPX1, PRKAG3, ABL1, CALCOCO2, AKR1C2, GSDME, ADRA1A, VDAC2, BIK, TAF9B, DYRK2, SRC, TNFRSF10B, ATM, TGFB2, ATP6V1B2, MAPT, CRIP1, DAPK3, PRKAA2, FTMT, TRIM34, ATP10B, LAMTOR4, E2F2, TP53INP2, CISD1, MSX1, CTSG, SH3GLB1, MAP2K5, KIF25, HEXA, AP1S2, SCN2A, PF4, PAWR, ATF3, AGTR2, BCL2A1, CTSW, NAPSA, CRH, ARSG, HNRNPK, BTK, ITGA6, NPRL2, MTMR4, PRODH, RTKN2, MMP9, TMEM14A, GHITM, SPATA2, SGPP1, USP10, USP13, PDCD5, FIS1, GCC2, ATP6V0A4, GPSM1, CYLD, PRKAB2, BCL2L10, HEXB, TSPO, BCL10, IL1B, TMEM150C, CASP1, MNT, CTSV, CD44, TFPT, PPP3R1, GOT1, NDUFA13, ACSL3, GAB2, HTR2B, SESN2, PTEN, AKR1C1, FNIP2, SIRT1, CHEK2, TYROBP, SNAP23, ATP6V0B, TPCN2, ATP6V0E1, NAGA, CLTA, GOLGA2, ENTPD4, BIRC3, MTF1, ADPRS, ARHGEF2, BLOC1S2, USP30, G0S2, CX3CR1, USP21, TM2D1, RET, MTCL1, IL6, CTSH, NFS1, TPP1, IL10, RHOA, PCBP2, PLAUR, GLUD1, LACRT, VDAC3, PPP2R1B, KRT8, RAB3GAP2, TP63, UCHL1, SAT1, CUL5, DAP, SKIL, IFI27L2, HDAC1, NRBP2, NOS3, SLC11A1, SHISA5, BID, ALOX12, FHIT, DEPDC5, ALOX15, HIPK2, ERN2, PPP3CC, SP100, BAD, SVIP, BAG5, TRAF7, CDIP1, MIF, RETREG1, HMOX1, ACSL1, CD164, STK11, PIDD1, CTSD, SNX5, CTNS, MTMR8, CUL1, PRKACA, CHMP4C, SESN3, FGG, PLCG1, THBS1, PHF23, ATP13A2, GNAI3, LGALS9, CDH1, EPHA2, BAX, BMF, E2F1, DPP4, HIPK1, ATP2A1, UBQLN4, PDX1, HUWE1, CFLAR, BLK, WDR6, SNX4, CD84, CPLX2, RIPK2, HMGB1, IKBKE, LGMN, DRAM1, ABCB9, IFNB1, ARL6IP5, MELK, EPM2A, CDK5, ARF1, RETREG3, ASAH2, BORCS6, PSME3, MAEL, FIGNL1, MAP6, DAXX, RNF5, JUN, AP4S1, PTGIS, MAP1LC3A, CD38, DIABLO, ABCA2, UFM1, PEBP1, AP1S3, GZMB, RRAGC, TRIM5, VPS26B, TCF7L2, LAMTOR1, SHARPIN, SPHK2, RRAGA, NCOA4, MARCHF7, VPS33A, DEPP1, CASP5, IFI6, GCLC, ATP6V0D2, TICAM1, DHRSX, CD24, STK4, LIPT1, UBE4B, RPS6KB1, YWHAH, PPM1F, ATP6AP1, IL6R, DEDD2, LAMTOR5, DAPK2, SEPTIN4, FES, RRAGB, TYK2, CTTN, AP3D1, UNC5B, DDX47, PRDX2, JMY, WDR24, TLK2, SLC11A2, PLK3, TP73, CRADD, PAFAH1B2, NLRP3, TBC1D25, NMT1, USP36, BACH1, RAB3GAP1, OSBPL7, ACSF2, MAPK8IP1, AEN, VPS4A, SORL1, CD27, PEA15, SFRP1, MCOLN1, BNIP3, FGFR1, HPS6, TMEM150A, GPR137B, VAMP7, S100A13, BCL2L14, SNW1, DNASE2B, ITGAM, TRAF5, NFKB1, DEPTOR, PDCD10, MAN2B1, ZMYND11, NLE1, RFFL, CTSO, FSTL1, GPER1, GPX4, CASP10, ATP6V0E2, AP3B1, GSDMC, AKR1C3, RPL11, PROM2, PML, HTT, MPV17L, ATP6V1H, POU4F2, LCK, LTBR, IL18, ARRB2, PIK3C3, TNFRSF10A, GSTP1, TMEM161A, TRPM7, NR4A2, GSK3B, BAK1, RACK1, AIM2, DAPL1, TRAF1, PDHB, ATP5IF1, STXBP1, FADS2, PRKAG2, IL13, CDC42, KDM1A, RPL8, MID2, WWOX, STRADB, POLB, PARP1, AP3S1, GALNS, CSF2, SFRP2, TAF9, NDUFS3, STEAP3, PLA2G4A, HSPA8, QSOX1, TRADD, CAPN2, SESN1, PDHA1, APAF1, KXD1, PHB2, EXOC8, FGB, CCK, TRAP1, SCRT2, FXN, DNM1L, IKBKG, RPS7, PRKDC, M6PR, TP53INP1, HYAL2, CYCS, FGR, PPT2, TMEM39A, TGFB1, NHERF1, RAB7A, ACSL5, SNAI2, DIDO1, RPS27L, CTH, ENO1, PLEKHF1, LARP1, ZEB1, PSAP, ZFYVE16, BDNF, ADGRE2, CLNK, BRSK2, TRIAP1, PRNP, POLDIP2, CTSE, KRT18, KDR, CD5, DDIT3, PRKAB1, JAK3, MT3, EEF1A1, CHMP6, DNAJC10, PPP1R15A, RHEB, PINK1, CHAC1, TRIB3, DLD, BDKRB2, AP4E1, TNFRSF10C, TFDP2, IL4, GGA2, YWHAG, STBD1, NLRC4, NAGPA, MAZ, BBC3, GFRAL, RIPK1, IL19, MYBBP1A, APPL1, NUBPL, FOXK2, TMC8, COA8, PGAM5, MFF, PIM2, GDNF, GATA4, VPS35, FASTK, HERC1, SMG1, YAP1, YBX3, RPL26, GSDMA, PPP1CA, AP1M1, TMEM39B, ACSL6, ERCC4, HSP90AA1, GGA3, PLEKHM2, BCL2L12, NBN, ACO1, STAT1, PIK3CB, AP1M2, SUPT5H, AIRE, KIF1B, MFSD8, LY96, FZD9, INS, CHMP3, S100A9, PARP2, PIAS4, MRGPRX2, GBA1, ZNF622, EXOC1, EYA1, ACP2, CHCHD10, CUL4A, HRAS, PMAIP1, PAK2, TRIM8, PELI3, STX4, SLC3A2, BAG6, PRKCA, KAT8, IL12A, PTPN22, PARK7, AVP, INHBA, VPS13C, KEAP1, IRF2, CDKN1A, TSLIG3A, GABARAP, RPN1, ARL8B, TMEM102, CTSL, HMGB2, MYH14, LAMP1, PPT1, RBCK1, FOXF1, LIPA, LGALS8, SOD1, CD3E, CHMP4A, PDPK1, CPTP, DDX5, NOX1, CSNK2A2, PYCARD, MTOR, NCK1, AKT1, BIRC6, TNFRSF1A, BIRC2, OTUB1, ZC3H12A, ACSL4, TRIM65, CXCL12, CD63, FAF1, GLUD2, SAT2, EPO, GPR137, RALB, NLRP7, PTPN1, STAT6, SNAI1, P2RX7, AP4B1, CDKN2D, HIP1, PHLDA3, ELAPOR1, GLS, PTH, CIB1, PTPMT1, BCL3, FEZ1, RAB3A, BMP4, MANBA, FZD5, DCN, TMBIM6, CAMKK2, IL20RA, DCC, GSS, BNIP3L, CHGA, LAPTM4A, LGALS12, PTPRC, RNF152, AP3S2, AP3M2, MET, ATP6V1E1, RUBCNL, ING2, SYNPO2, AR, FBXO7, DNAJA1, GLS2, CASP12, PGD, CP, PTGS2, TOPORS, CD14, AIFM2, DELE1, GLB1, IGF1, ATG5, ACAA2, VPS33B, RASIP1, YWHAZ, RB1, LRSAM1, TMEM109, FAIM, TIGAR, FBXW7, CREB3L1, CHMP7, SSTR3, HGSNAT, NEDD4, TSC2, MAP1LC3C, IL10RA, PPID, IL33, IL4R, PDIA3, SLC38A9, WIPI2, AGT, IDUA, USP28, ATP6V1A, ATG7, ZDHHC3, TRIM6, CRYAB, PTPN2, RIPK3, LAMP2, DEDD, ING5, EXOC7, MLH1, SLC1A5, BMPR1B, FLCN, PTGDS, MTMR9, CHMP2B, PPIA, DAP3, HIP1R, AMBRA1, RPTOR, PJVK, CHMP4B, STAT2, SERPINE1, MAPK8, EIF4G1, CX3CL1, RAB34, CD74, CDC37, FOXO3, FGF10, CAPNS1, AP1S1, FEM1B, ZNF385B, TGFBR1, MAP3K7, CHMP2A, ATP6V1G2, UFC1, SLC8A1, NQO1, KDM4A, EYA2, NFATC4, ACP5, FDX1, TBC1D14, GGCT, CASP4, ATG2B, HSPB1, MKNK2, PIH1D1, SNRNP70, GGA1, HMGCR, CHMP5, MCL1, GLA, TPT1, TMEM59, SQLE, GSDMD, RRP8, LEP, FEZ2, LZTS1, IVNS1ABP, ZSWIM2, CTSK, CLEC16A, FAS, ELANE, VAMP8, CCAR2, SYTL4, SERINC3, RMC1, STAT3, COL2A1, TNFSF10, PLA2G3, RB1CC1, MAPK8IP2, MYH9, PPP1R13B, PAK5, ARSA, PTGDR, SORT1, CASP9, NLRP1, PIK3CG, ATP6V0A2, CTSZ, EIF4G2, CREB3, YWHAB, LAT2, PERP, TFDP1, TNFRSF25, IFI27L1, ATP6V0A1, SH3BP4, MSH6, CUL3, ULK1, PDCD6, IGF2R, BECN1, FER, TICAM2, NDUFA11, ZC3HC1, TRIM68, PPIF, RNF186, CTSF, CDKN2A, MAP1LC3B, STK3, CHUK, ZNF205, WASHC1, ADRB2, JAK2, FGA, SIRT2, PSEN1, TRIM22, EEF1A2, STING1, LPCAT3, SEC22B, MPO, MTDH, ITGAV, SLC7A11, TEX264, BMP5, CLN3, SQSTM1, TRIM21, RUBCN, NPC1, SLC40A1, CTSC, WDFY3, MTMR3, SYK, HTRA2, TRIM13, PADI4, ORMDL3, CIDEB, PCBP1, MLLT11, ROCK1, TMEM106B, RAB8A, ATP6V1C2, UBE2K, BCL2L11, CTSB, CAMK2B, PRKCD, TPCN1, MAGEA3, CAV1, TNFAIP3, ZNF385A, GYS1, TXNDC12, MADD, UBA5, ERO1A, TFRC, MIA, NOG, PSAPL1, ICAM1, KITLG, TMEM150B, NOC2L, S100A8, ATG101, PIP4P1, SCG2, FLNA, MAPK15, ATP6V0D1, XBP1, EIF2AK2, SNAPIN, C9orf72, PIK3R2, SREBF1, FGFR3, SPAG9, TPD52L1, HERPUD1, NKX3-1, FDFT1, CASP3, KLHL22, LAPTM4B, ATG13, STUB1, AP3M1, TOMM7, CA9, WNT4, NCK2, BCL2, FTL, PTTG1IP, IL2, ITPR1, TRAF2, TP53BP2, LIAS, HYOU1, UACA, SH3RF1, ZMPSTE24, OGG1, IDS, ERCC6, CUL2, SYVN1, SCAF11, FASLG, CBL, ATG2A, PIK3C2A, TMBIM1, CHMP1A, NEU1, TNF, SLC39A14, ATP6V1E2, NGF, TRIM32, ATP5MC3, EDA2R, EYA3, NFE2L2, MLKL, NOD2, CAAP1, TLR4, FUCA1, TLN1, CAMP, IL13RA2, USP47, TRIM39, OPA1, GAPDH, RELA, PIP4K2B, GATA1, NLRP2, IL1A, GSKIP, PLSCR3, AP1B1, PIK3CD, ACVR1, DAB2IP, HDAC6, GALC, SLC39A8, PIP4K2C, AP1G1, P2RX4, EIF2AK4, NACC2, ITM2C, EYA4, MTM1, MFN2, SNX6, DBH, NUPR1, STK25, GNPTG, IREB2, LAMP3, CSNK2A1, ALOX5, PRKRA, PRKN, ARSB, BRCA2, GATA2, TRIM14, ATF4, BCL2L2, CLTCL1, STK24, IL7, DDX3X, HIF1A, PLK2, HINT1, TAB2, QARS1, CYBB, MAPK7, SFN, SIAH2, SREBF2, BAG3, HRK, MT1G, IFI16, CEBPB, PSMD10, TBK1, RNF183, RUFY4, CYP1B1, AIFM1, TIRAP, FERRY3, EIF2AK3, YWHAE, ACACA, YWHAQ, LAPTM5, CASP6, AP4M1, ANXA6, CD28, ERBB3, DDRGK1, LAMTOR3, HYAL1, RHOT2, DLAT, TCIRG1, OPTN, TP53, LGALS3, CLTC, LRRK2, FAIM2, PRELID1, BCL2L1, NOL3, MAP3K5, NAGLU, GCLM, MUL1, MTCL3, ATP6V1D, IFNAR1, TRIML2, INHBB, NLRP6, ATP6V1G1, UNC13D, GFAP, CASP8AP2, USP33, IFNAR2, MTCL2, TF, FBH1, FADD, TMEM117, VDAC1, DNASE2, IFNGR1, TSC1, FYN, ATP6V1C1, DRAM2, PPARD, NCKAP1, FYCO1, MSH2, IFNG, LYN, SGSH, MEFV, URI1, SST, KLHL3, LAMTOR2, GSK3A, FTH1, ELL3, ATP6V1B1, SGPL1, SRPX, CTSS, ADORA1, HSBP1, SMAD3, WDR35, UBB, RAF1, ERN1, ABCC1, GSDMB, PHIP, ZKSCAN3, TIMP3, SELENOK, MMP1, SMPD1, CLTB, LRPPRC, BOK, AUP1, PHKG2, SCARB2, RNF41, SNCA, ITPRIP, OXSM, NR4A3, HGS, HAX1, ABL2, CLN5, CD70, ATF6, IRGM, EP300, VNN1, ERP29, TIMM50, MDM2, DEF8, SPTLC1, FANCD2, PCGF2, SHH, FAM162A, SLC17A5, FBXL2, CTSA, MLST8, PIK3R1, DDIT4, SMCR8, PRKD1, GNPTAB, ATP2A3, CD68, SNX32, TRIM38, WDR41, FOXK1, HSPA1A, CISD2, WAC, NME5, ZBP1, CARS1, GRINA, TRIM27, CASP8, ATG14, RTL10, ACVR1B, NONO, TERT, SGMS1, AP3B2, NGFR, LEPR, TFEB, STAT5A, JAK1, IRF1, TNFSF12, RNF34, SNX16, RNF31, TLR3, STXBP2, PIP4K2A, SENP1, GUSB, EMC2, PLEKHM1, G6PD, ASAH1, CS, UBQLN2, UVRAG, SLC25A5, PDK1, SFPQ, IFI27, AGA, RAB39B, MOAP1, NDEL1, CD300A, UBQLN1, CASP2, MAPK3, TAB3, RNF146, CDK5R1, MUC1, GAA

Column: HUMU-2026-5280021-s002.xlsx-Sheet1-TMEM59
Genes (7): PCBP1, GAPDH, FOXO1, KLHL3, MTF1, S100A9, PIK3CB
